Paper: PMC10326020 (part 4 of 7)
Gene lists read by software from the paper's tables and supplementary files (Rummagene). Names were converted to human gene symbols, whatever the organism studied; row order is not kept.

Column: 41467_2023_39729_MOESM12_ESM.xlsx-SupplementaryData9-BMP2_associations7
Caption: compared to that induced by TGFβ1 (Fig. 6a, top). Correspondingly, TGFβ1 induced morphologically larger cells11**9**  Supplementary Data 9
Genes (2308): AACS AADAC ABCA5 ABCB5 ABCC9 ABCG5 ABI3BP ABLIM2 ABRA ABRAXAS1 ABTB3 ACE2 ACER3 ACKR3 ACKR4 ACOD1 ACOX2 ACOXL ACSL4 ACSM6 ACTB ACTBL2 ACTL7B ACTL8 ACTR3 ACTRT1 ACVR1 ACVR2A ADAM10 ADAM23 ADAMTS1 ADAMTS17 ADAMTS3 ADAMTS5 ADAMTS6 ADAMTS9 ADAMTSL1 ADAMTSL3 ADARB2 ADCK2 ADCY8 ADGB ADGRA2 ADGRA3 ADGRB3 ADGRF1 ADGRG6 ADGRL2 ADGRL3 ADGRL4 ADORA1 ADRA1B ADTRP AEBP2 AFF3 AGAP6 AGFG2 AGTR2 AHCYL2 AIM2 AK4 AK9 AKAP1 AKAP19 AKAP4 AKAP5 AKAP6 AKAP9 AKIRIN2 AKR1C1 ALCAM ALDH5A1 ALG10 ALG10B ALG13 ALK ALPK2 ALPL ALX4 AMELX AMIGO2 AMPH ANAPC4 ANGPT1 ANGPT2 ANGPTL4 ANKRD13A ANKRD30BL ANKRD36 ANKRD50 ANKS1B ANO10 ANO3 ANTXR2 ANXA1 ANXA10 ANXA13 ANXA2 ANXA2R AOAH AP1S3 AP2S1 APBB2 APOB APOBEC3A APOBEC4 APOL3 AQP9 AREG ARHGAP15 ARHGAP20 ARHGEF12 ARHGEF18 ARHGEF2 ARID3B ARID5A ARID5B ARL14EPL ARL3 ARL4D ARL6 ARL6IP6 ARMH2 ARNT2 ARPP21 ARRDC2 ARRDC3 ARSF ARSJ ARV1 ASAH2 ASAP1 ASB7 ASCC1 ASCC3 ASF1A ASIP ASPH ASPRV1 ASXL3 ATF7IP ATG13 ATG14 ATG3 ATG7 ATIC ATOH8 ATOSA ATP1B1 ATP2A2 ATP2C1 ATP5MC2 ATP6V0D1 ATP6V1B1 ATP6V1H ATP7B ATP8A1 ATP8B1 ATRAID ATRNL1 ATXN1 AXIN2 AXL AZIN2 B3GALT2 B3GLCT B3GNT7 B4GALT5 BATF BBS9 BBX BCAR1 BCAS3 BCHE BCKDHB BCL2L11 BCL2L14 BDKRB2 BDNF BECN2 BEND3 BEND5 BET1 BHLHE41 BIRC3 BLM BLNK BLOC1S2 BLTP1 BMP1 BMP10 BMP2 BMPR1A BMPR1B BMX BNC1 BNIP2 BOD1L2 BOLA3 BPGM BPTF BRINP3 BSN BTBD3 BTBD9 C10orf90 C11orf42 C11orf58 C11orf87 C12orf42 C15orf62 C18orf21 C1D C1GALT1 C1orf105 C1orf21 C1orf87 C20orf203 C2orf81 C3orf62 C4BPA C5orf46 C6 C7orf33 C8B C8orf82 C9orf72 C9orf85 CA10 CA8 CAB39L CABIN1 CACHD1 CACNA1A CACNA1H CACNA2D1 CACNA2D3 CACNB2 CACNG1 CACUL1 CALB1 CALCB CALHM6 CALM2 CALN1 CAMK1G CAMK2B CAMK2D CAMSAP2 CAMTA1 CAP1 CAP2 CAPN11 CAPN15 CAPN3 CAPRIN1 CAPZA2 CARD16 CARD18 CARHSP1 CARTPT CASD1 CASP12 CASP14 CASP7 CAT CATSPERD CAV1 CAV2 CAVIN2 CAVIN4 CBLN2 CBR4 CCDC102B CCDC126 CCDC152 CCDC169-SOHLH2 CCDC177 CCDC178 CCDC196 CCDC33 CCDC54 CCDC59 CCDC71L CCDC73 CCDC88A CCDC90B CCKAR CCN3 CCNB1 CCND3 CCNG1 CCNG2 CCNI CCR3 CCR7 CCR8 CCRL2 CCSAP CCSER1 CCSER2 CCZ1B CD200 CD36 CD38 CD44 CD53 CD74 CD82 CD99L2 CDC123 CDC14C CDC37L1 CDC42EP3 CDC42SE2 CDC5L CDCA7L CDCP1 CDH1 CDH11 CDH12 CDH13 CDH17 CDH2 CDH22 CDH6 CDH8 CDH9 CDIN1 CDK1 CDK14 CDK15 CDK5RAP1 CDK5RAP2 CDKN1A CDKN2B CDV3 CEACAM6 CEBPE CEBPG CELF3 CELF4 CELSR1 CEMIP2 CENPA CENPW CEP120 CEP162 CEP192 CEP350 CEP63 CERS4 CERT1 CFAP20DC CFAP54 CFAP95 CFL2 CGGBP1 CGNL1 CHAC2 CHAF1B CHD1 CHDH CHEK1 CHEK2 CHKA CHL1 CHM CHMP2B CHORDC1 CHRD CHRDL1 CHRM3 CHRM5 CHRNA1 CHRNA6 CHST14 CHST15 CHST7 CHST9 CHSY1 CHSY3 CIITA CIMAP2 CLASP1 CLCN4 CLDN23 CLDN7 CLDND1 CLEC14A CLEC16A CLEC19A CLEC5A CLEC9A CLIC4 CLIC5 CLIP2 CLIP4 CLMP CLNK CLNS1A CMKLR2 CMTM7 CMTM8 CNBD2 CNBP CNDP1 CNEP1R1 CNGB1 CNGB3 CNKSR2 CNR2 CNTN6 CNTNAP3 CNTNAP5 COBL COL15A1 COL17A1 COL19A1 COL1A2 COL21A1 COL4A1 COL4A6 COL8A2 COLGALT2 COPB2 CORO2B COX7B2 CPAP CPB2 CPED1 CPHXL CPLANE2 CPLX2 CPNE4 CPNE8 CPOX CPQ CPSF6 CPZ CRAT CRB2 CREB5 CRH CRIM1 CRISPLD2 CRPPA CSF1 CSF3R CSGALNACT1 CSMD1 CSNK1G1 CSPG5 CSRP2 CSTF2T CSTF3 CTLA4 CTNNBIP1 CTNNBL1 CTTNBP2 CTTNBP2NL CWC22 CWC27 CWH43 CXCL1 CXCL11 CXCL17 CXCL6 CXCL8 CXCR4 CYB561 CYB5R2 CYP17A1 CYP1B1 CYP24A1 CYP26B1 CYP2B6 CYP3A43 CYP4B1 CYP4F22 CYP4X1 CYP7A1 CYRIA CYTL1 DAAM1 DACH1 DACT2 DAOA DAP3 DAPK1 DAPK2 DAPP1 DCAF4L2 DCAF8L2 DCBLD2 DCLK2 DCN DCP1A DCP2 DCT DDAH1 DDI2 DDIT4L DDX10 DDX11 DDX18 DDX3X DDX53 DDX60L DEFB115 DEMA1 DENND1A DENND4A DENND6B DEPTOR DGKG DGKI DGUOK DHRS12 DHRS7 DHRS9 DHTKD1 DHX35 DIAPH2 DIPK2A DISP1 DKK2 DLG1 DLG2 DLX3 DLX6 DMAC1 DMRT2 DNAAF2 DNAH5 DNAH8 DNAJB5 DNAJC15 DNAJC19 DNMT3A DOCK10 DOCK5 DOP1B DPH6 DPP4 DPYS DRAP1 DRC3 DRD1 DSC3 DSG1 DST DTL DTNB DUSP16 DUSP21 DUSP22 DUSP4 DUT DYNC1I1 DYNC2I1 DYNLRB2 DYNLT5 E2F3 E2F6 E2F7 ECHDC3 ECSCR ECT2L EDA2R EDAR EDEM3 EDN1 EEF2K EFCAB12 EFCAB13 EFEMP1 EFHB EFHC1 EFL1 EFR3A EFR3B EGFR EGLN3 EID2 EIF2A EIF2AK2 EIF2AK3 EIF3E EIF4A3 EIF4E EIF4H ELAVL4 ELK3 ELMOD1 ELOVL5 ELOVL6 ELOVL7 EMB EMCN EML6 EMX2 ENKD1 ENPP5 ENTPD3 EOMES EPB41L3 EPB41L4A EPB41L4B EPHA10 EPHA3 EPHA4 EPHA6 EPM2A EPPK1 ERAP1 ERBB2 ERBB3 ERBIN ERC1 ERCC6L2 ERG28 ERGIC3 ERLIN1 ERO1A ESCO1 ESM1 ESR2 ESX1 ETAA1 ETFDH ETNK1 ETNPPL ETV1 ETV4 EVA1A EVA1C EVC2 EVI5L EVL EXOC3L2 EXOC6 EXT1 EXTL1 EYA1 EYA3 EYS F3 FAABTP FABP5 FABP7 FAM107B FAM120C FAM124A FAM124B FAM131C FAM133A FAM133B FAM13A FAM163A FAM171A1 FAM193B FAM204A FAM20A FAM222A FAM228A FAM241A FAM3D FAM47B FAM50B FAM53C FAM78B FAP FAR2 FARP1 FASLG FAT3 FAXC FBLN1 FBN2 FBN3 FBXL17 FBXO15 FBXO28 FBXO31 FBXO32 FBXO33 FBXO4 FBXW10 FCGR2A FECH FEM1C FER1L6 FERMT2 FEZ2 FGB FGD3 FGF12 FGF13 FGF6 FGF9 FGFR2 FGL1 FGR FHAD1 FHL2 FHOD3 FIBIN FICD FIGN FILIP1 FMN1 FMN2 FMNL2 FNBP1 FNDC3A FNDC3B FNIP1 FNIP2 FOS FOXB1 FOXC1 FOXM1 FOXN3 FREM1 FREM3 FRMD3 FRMD4B FRZB FSCB FSIP2 FST FSTL5 FTH1 FTMT FTO FYN FZD1 FZD5 G0S2 G2E3 GABRA4 GABRG1 GABRP GADL1 GALC GALNT15 GALNT18 GALNT7 GALNT8 GALR1 GAP43 GAPVD1 GARIN1A GARIN4 GATAD1 GBE1 GBP1 GBP3 GCA GCFC2 GCLC GCM1 GCNT4 GDE1 GDI2 GDPD4 GFI1 GFRA1 GGH GGTLC2 GHR GJA1 GJD4 GK5 GKN1 GLCE GLDN GLI2 GLIS1 GLRA1 GLRA3 GLYATL3 GMNC GMPR GNA14 GNAQ GNAT3 GNB4 GNG13 GNL2 GNLY GNPDA2 GNPNAT1 GOLIM4 GOLPH3 GOSR2 GOT2 GPAM GPATCH2 GPC4 GPCPD1 GPHN GPHRB GPIHBP1 GPR149 GPR160 GPR68 GPRIN3 GRAMD2B GRB10 GRB14 GREB1 GREB1L GREM2 GRHL2 GRHL3 GRIA1 GRIA3 GRM7 GRXCR1 GRXCR2 GSC GSX1 GTF2A1 GTF2F2 GTF2I GTF2IRD2B GTF3C4 GTSF1L GUCA1B GUCY1B1 GUSB GXYLT1 GZMB H2BC11 H3-4 H4C8 H6PD HAAO HACE1 HAL HAND1 HAO1 HAPLN1 HAPSTR1 HAUS6 HBM HCAR2 HCCS HCN1 HDAC2 HDAC7 HDC HEATR1 HES1 HGH1 HHAT HHIPL2 HIF1A HINT3 HIP1 HIVEP1 HIVEP2 HK1 HK2 HLF HMBOX1 HMGA2 HMGCS1 HMGN2 HMHB1 HMX1 HNF4G HNMT HNRNPA2B1 HNRNPUL1 HOPX HOXC13 HPF1 HPGD HPS1 HPS3 HRH2 HS3ST1 HS3ST2 HS3ST3A1 HS6ST2 HSBP1 HSD11B2 HSPB3 HTR1B HTR2A HTR4 HUNK HUS1B HYDIN ICA1L ICE1 ICOS IDS IER2 IER5L IFI44 IFIT2 IFIT3 IFITM1 IFNAR1 IFNK IFT38 IGF1 IGF1R IGFBP3 IGFBP7 IGFBPL1 IGSF1 IGSF23 IGSF5 IHH IL10RA IL15 IL16 IL18R1 IL1B IL1R1 IL20RB IL22 IL31 IL33 IL33R IL36R IL4R IL7 IL7R IMPG2 INHBB INO80B INPP4B INPP5D INSL6 INTS4 INTS7 INTU IP6K3 IPMK IQCM IQGAP2 IRAG2 IRAK1BP1 IRF1 IRF4 IRF8 IRX5 ISL1 ISM2 ISOC2 ITFG1 ITGA2 ITGA6 ITGAE ITGAM ITGB1 ITGB6 ITGBL1 ITIH5 ITPR1 ITPRIPL2 ITSN2 IZUMO1R IZUMO3 JAM3 JARID2 JAZF1 KANK1 KANK4 KBTBD12 KBTBD8 KCNC1 KCNE4 KCNG2 KCNH5 KCNIP4 KCNJ12 KCNJ15 KCNJ18 KCNJ6 KCNK16 KCNK9 KCNMA1 KCNMB3 KCNN2 KCNQ3 KCNS2 KCNU1 KCNV1 KCTD12 KCTD15 KCTD16 KCTD21 KCTD3 KDF1 KDM4B KDR KDSR KHDRBS3 KIAA0040 KIAA0408 KIAA0930 KIAA1191 KIAA1328 KIAA1549 KIAA1614 KICS2 KIF11 KIF13A KIF2A KIF3C KIF4B KIFC3 KITLG KLF12 KLF3 KLF4 KLF5 KLF6 KLF8 KLF9 KLHDC8B KLHL29 KLHL4 KLHL8 KLLN KPNA3 KPNA5 KPNA7 KRABD2 KREMEN1 KRR1 KRT14 KRT18 KRT6C KRTAP21-3 KRTCAP2 KSR2 KY KYNU L1CAM LACTB LAMA2 LAMA4 LAMC2 LAMP5 LAP3 LARGE2 LARP4B LARS1 LBP LBR LCE3A LCOR LCORL LDB2 LDLRAD4 LEKR1 LEPROT LGALS9B LGMN LHFPL6 LHX5 LHX8 LHX9 LIAT1 LIMK2 LIN28B LIN9 LINGO1 LINGO2 LIPC LIPF LIPG LKAAEAR1 LLPH LMAN1 LMCD1 LMNB1 LNPEP LOX LOXL4 LPIN1 LRATD1 LRCH1 LRGUK LRIG2 LRMDA LRP1B LRPPRC LRRC1 LRRC18 LRRC4C LRRC53 LRRC7 LRRC9 LRRN1 LRRN3 LRRTM1 LRRTM2 LRRTM3 LSM14B LTAP1 LTBP1 LUM LURAP1L LUZP1 LUZP2 LY86 LY96 LYPD1 LYPD3 LYRM7 LYSMD3 MACF1 MACIR MAD2L1 MAFB MAGEB16 MAGEB2 MAGEC2 MAGEC3 MAGI2 MALRD1 MAN1A1 MAN2A1 MAN2B2 MANEA MAOA MAP1LC3C MAP3K13 MAP3K15 MAP3K20 MAP3K7 MAP3K8 MAP4K4 MAP6 MAP7 MAP9 MAPK10 MAPRE2 MAPRE3 MARCHF1 MARCHF5 MARCO MARK3 MAST4 MAT2B MAX MB21D2 MBIP MBL2 MBNL2 MBP MBTPS1 MBTPS2 MCCC2 MCHR1 MCHR2 MCL1 MCTP2 MCUB MDFIC ME1 ME3 MEAK7 MED30 MEDAG MEF2C MEFV MEIS2 MELK MEP1B MEPE MESD METAP1D METAP2 METTL4 MFAP2 MFAP3L MFHAS1 MFSD8 MGAT4C MGLL MICAL2 MID1 MINDY3 MIOS MITF MIXL1 MLH3 MMD MME MMP14 MMP16 MMP24 MMP24OS MMRN1 MMUT MOCS2 MOGAT1 MOXD1 MPDZ MPP4 MPZL3 MRAP2 MRO MROH2B MRPL15 MRPL22 MRPL3 MRPL33 MRPL48 MRPS17 MRPS23 MSANTD1 MSC MSN MSR1 MSRB3 MSTN MT1HL1 MTAP MTCL1 MTFR1 MTHFD1L MTNR1B MTOR MTR MTRR MTSS2 MTUS1 MTUS2 MTX2 MUC1 MUC16 MUSK MXD4 MXI1 MYB MYC MYCBP2 MYCBPAP MYF6 MYH10 MYH2 MYLK MYLK3 MYLK4 MYO16 MYO1B MYO1D MYOM1 MYOT MYT1L MZT1 N4BP1 NAA30 NAALADL2 NAB1 NABP1 NADK2 NANOS1 NAP1L3 NARS2 NAT10 NAT2 NAV2 NAV3 NBPF3 NBPF8 NBPF9 NCAM2 NCBP2L NCF2 NCK2 NCKAP1 NCOA3 NDFIP2 NDRG1 NDRG4 NDST1 NDUFAF4 NDUFAF5 NDUFS4 NEB NEDD1 NEDD8-MDP1 NEFL NEGR1 NEK10 NEK11 NEK6 NES NEURL3 NEUROD1 NEUROD6 NEUROG2 NFAM1 NFATC1 NFATC2 NFE2L2 NGF NHLH2 NID2 NIPAL2 NIPAL3 NIPBL NIPSNAP3A NKAIN3 NKX3-2 NLGN4X NMBR NME8 NMNAT3 NMT2 NMUR2 NNMT NOBOX NOS2 NPAS2 NPAS3 NPHS2 NPR3 NPVF NPY NQO1 NR1H4 NR1I2 NR2F1 NR3C1 NR5A2 NRARP NRCAM NREP NRF1 NRG2 NRG3 NRP1 NT5E NTN4 NTPCR NTS NTSR2 NUAK1 NUB1 NUP35 NUP93 NUTM2A NXNL1 NXPE2 NXPH3 NYAP1 NYAP2 NYX OAS2 OC90 OCSTAMP ODAD2 OLFML2A ONECUT1 OPN5 OPRK1 OPRM1 OPTN OR10J1 OR14K1 OR2B11 OR2V2 OR4C45 OR52J3 OR52N2 OR5B12 OR6M1 ORM1 OSBPL5 OSBPL6 OSBPL9 OSTF1 OSTN OTC OTOL1 OTOR OTUD4 OXR1 OXSR1 P2RY12 P2RY6 P3H2 PABPC4L PABPC5 PACRGL PADI6 PAEP PAGE5 PAK3 PALLD PAMR1 PANK3 PANX1 PAPPA PARD3 PARD3B PARD6G PARP11 PARP14 PARVG PBOV1 PBX3 PCDH15 PCDH19 PCDH7 PCDH8 PCLO PCNX1 PCNX4 PCSK1 PDC PDCD4 PDE10A PDE11A PDE1C PDE3A PDE3B PDE4B PDE5A PDE7A PDE7B PDGFD PDHA2 PDHX PDK1 PDK3 PDK4 PDLIM5 PDPN PDYN PDZK1IP1 PDZRN3 PEAK1 PENK PEX12 PF4 PFDN1 PGAM4 PGAP4 PGC PGCKA1 PGM3 PGR PGS1 PHACTR1 PHF20 PHF3 PHLDA1 PHOX2A PHTF1 PHYHIP PID1 PIGA PIGF PIK3CB PIK3R4 PIP4K2A PIWIL4 PJA2 PKDCC PKHD1 PKIA PKIG PKN2 PLA2G4A PLA2G4F PLA2R1 PLAC1 PLAG1 PLB1 PLCB4 PLCG2 PLCL1 PLCXD2 PLCZ1 PLD5 PLEKHA1 PLEKHA5 PLEKHA7 PLEKHG3 PLIN1 PLK1 PLOD2 PLPP1 PLPP4 PLPP5 PLXNA2 PM20D1 PMAIP1 PMFBP1 PML PNLDC1 PNOC PNRC1 POFUT3 POGK POLR2M POM121L12 POMGNT2 POMP POPDC3 POSTN POT1 POTEC POTEH POU1F1 POU2AF1 POU3F4 POU4F1 PPARGC1B PPCDC PPFIA2 PPM1E PPM1L PPP1R12A PPP1R2B PPP1R2C PPP1R3B PPP1R3C PPP2CA PPP2R1B PPP2R3A PPP4R2 PPP4R3C PPP6R3 PRCP PRDM1 PRDM11 PRDM14 PRDM8 PRDM9 PRELID2 PRELID3B PREP PREX1 PRF1 PRG4 PRKAB1 PRKACB PRKCE PRKCG PRKD1 PRKG2 PRL PRMT2 PROSER2 PRPH2 PRPS2 PRR15 PRR16 PRR32 PRR5 PRR5L PRRC2B PRRG4 PRSS12 PRSS23 PRSS35 PSEN2 PSG5 PSKH2 PSMA1 PSMD3 PSMG1 PSMG3 PSPC1 PSTK PTAR1 PTBP2 PTCD2 PTCH2 PTCHD1 PTCHD4 PTER PTGER4 PTK2 PTK2B PTMA PTP4A1 PTPDC1 PTPN22 PTPN23 PTPRB PTPRD PTPRF PTPRG PTPRM PTPRZ1 PTTG2 PTX3 PUM2 PUM3 PUS7L PXDN PYDC2 PYGL PYHIN1 QKI QRFP QRFPR QSOX1 RAB11A RAB11FIP4 RAB18 RAB27B RAB31 RAB3C RAB3GAP2 RAB3IP RAB40A RAB44 RAB9B RAD50 RAD51AP2 RAD52 RAD54L RAI14 RANBP17 RANBP3L RANBP6 RANBP9 RAP1GDS1 RAPGEF1 RAPGEF5 RAPSN RARB RARRES1 RASA2 RASEF RASGRP1 RASSF10 RASSF4 RASSF6 RASSF9 RBBP8 RBCK1 RBM15 RBM15B RBM43 RBMS1 RBMS2 RBMS3 RBP1 RBPJ RCBTB2 RCC1 RCC2 RCN2 RCOR1 RECQL5 REDIC1 REL RELN RET REV1 RFC3 RFLNA RFT1 RFX6 RGMA RGS18 RGS20 RGS3 RGS4 RGS6 RGS7 RGS9 RGSL1 RHBDD2 RHBDF2 RHEX RHOJ RHOU RIC1 RIGI RIN2 RIOX2 RLBP1 RMI2 RNASE1 RNASE10 RNF103-CHMP3 RNF11 RNF133 RNF135 RNF145 RNF180 RNF19A RNF214 RNF215 RNF217 RNF44 ROBO1 ROBO4 ROCK1 RORA RPAP2 RPE RPE65 RPEL1 RPL35A RPP14 RPRM RPS23 RPS27 RPS3A RPS6KA6 RREB1 RSPO2 RSRC1 RSU1 RTKN2 RTN3 RTN4 RTP4 RTRAF RUFY4 RUMY4 RUNDC3A RXFP1 RXFP2 RYBP RYR2 S100A8 S100A9 S100G SAA2-SAA4 SAMD4A SAMD5 SAMD9L SASH1 SASS6 SAT1 SBDS SC5D SCAF8 SCAMP1 SCD5 SCLY SCML4 SCN11A SCN1A SCN9A SCNN1B SDC4 SDK1 SEC16B SEC22B SEC61A1 SEC61G SEL1L3 SEM1 SEMA3A SEMA3C SEMA3D SEMA4C SEMA6D SEMG2 SENP6 SEPHS1 SERINC2 SERPINA9 SERPINB11 SERPINB2 SERPINB5 SERPINE1 SERTAD2 SERTM1 SESN1 SESN3 SESTD1 SETBP1 SF3B1 SFN SFXN1 SGCD SGCE SGCG SGIP1 SGK1 SGO2 SH2D4A SH2D7 SH3BGRL SH3BP1 SH3GL2 SH3KBP1 SH3PXD2B SH3RF1 SH3RF2 SH3TC1 SH3YL1 SHC3 SHISA5 SHISA9 SHISAL2B SHOC1 SHROOM2 SIK2 SIK3 SIL1 SIPA1L1 SIPA1L2 SIPA1L3 SIRPA SIX1 SKIC8 SLA2 SLAMF8 SLC10A1 SLC12A2 SLC14A1 SLC14A2 SLC15A5 SLC17A4 SLC17A8 SLC19A2 SLC22A15 SLC22A16 SLC22A2 SLC22A25 SLC22A6 SLC25A13 SLC25A18 SLC25A24 SLC25A26 SLC25A28 SLC25A4 SLC25A47 SLC26A7 SLC27A2 SLC27A6 SLC28A3 SLC2A12 SLC30A8 SLC34A2 SLC35A3 SLC35B1 SLC35B3 SLC35F1 SLC35F3 SLC35F4 SLC38A4 SLC39A10 SLC39A8 SLC41A2 SLC44A1 SLC44A5 SLC45A1 SLC49A4 SLC4A1AP SLC4A4 SLC4A7 SLC60A2 SLC6A13 SLC6A15 SLC6A9 SLC7A1 SLC7A14 SLC8A1 SLC9A1 SLC9A4 SLC9A9 SLCO2A1 SLF1 SLFN11 SLIT2 SLITRK1 SLITRK2 SLK SLMAP SLN SMAD2 SMAD6 SMARCA2 SMC3 SMC5 SMIM10L2A SMIM14 SMLR1 SMOC2 SMTNL1 SMURF2 SMYD2 SMYD3 SNAI2 SNAP25 SNRNP35 SNRNP48 SNTB1 SNTG1 SNX10 SNX9 SOCS5 SOD1 SOD2 SORBS1 SORBS2 SORCS1 SORD SORL1 SOS1 SOST SOX3 SOX4 SOX6 SP1 SP100 SP140L SP4 SP7 SPACA1 SPACA3 SPAG17 SPAG6 SPANXN1 SPANXN4 SPATA31A7 SPATS2 SPCS3 SPHKAP SPINK5 SPINK9 SPINT3 SPOCK1 SPOCK3 SPP2 SPRED2 SPRY1 SPRY4 SPTLC2 SPTSSA SPTSSB SRGAP2 SRGAP2B SRP9 SRPK1 SRPRB SRR SRSF5 SSTR1 ST3GAL5 ST3GAL6 ST6GAL1 ST6GAL2 ST6GALNAC2 ST6GALNAC3 STAC STAG2 STARD4 STARD6 STAT1 STAT3 STAT4 STC1 STC2 STEAP4 STK31 STMN2 STMN4 STPG4 STRA8 STRN3 STT3B STX11 STX2 STXBP5L STXBP6 SUB1 SUCLG1 SUCLG2 SUCO SULT1C3 SULT1C4 SUPT7L SUZ12 SWAP70 SYNM SYNPO SYT10 SYT2 SYTL2 TACR1 TACR3 TAF1A TAF1B TAFA2 TANK TAS2R16 TASOR TAX1BP1 TBC1D16 TBC1D19 TBC1D2 TBC1D31 TBC1D32 TBC1D5 TBC1D7 TBX15 TBX18 TBX3 TCEA1 TCEA3 TCEAL1 TCEAL9 TCERG1 TEAD1 TECRL TECTB TENM2 TENM4 TERF1 TEX9 TFDP2 TFIP11 TFRC TGFB3 TGFBRAP1 THBS2 THNSL2 THOC3 THSD7A THSD7B TIMM21 TIMP3 TINAGL1 TLE1 TLK1 TLL1 TLX3 TM4SF19 TM4SF20 TMBIM6 TMC1 TMED10 TMEM101 TMEM125 TMEM132D TMEM150C TMEM156 TMEM165 TMEM167B TMEM168 TMEM169 TMEM17 TMEM170B TMEM178B TMEM18 TMEM196 TMEM200C TMEM222 TMEM229A TMEM229B TMEM232 TMEM239 TMEM242 TMEM26 TMEM41A TMEM51 TMEM64 TMEM72 TMEM74 TMOD1 TMPRSS11B TMPRSS11D TMPRSS15 TMPRSS5 TMPRSS6 TMPRSS7 TMT1B TMTC1 TMTC2 TMTC3 TNC TNFAIP6 TNFRSF10D TNFRSF17 TNFSF11 TNFSF13B TNFSF18 TNFSF4 TNIK TNIP1 TNMD TNNT2 TNRC6B TOM1L1 TOMM6 TOP1 TOP2B TOR1AIP2 TOR3A TOR4A TP53AIP1 TPBG TPD52L1 TPGS2 TPK1 TPM1 TPST1 TPTE TRAFD1 TREH TRHR TRIB2 TRIL TRIM2 TRIM24 TRIM25 TRIM32 TRIM35 TRIM42 TRIM43 TRIM44 TRIM68 TRIML1 TRIO TRIP4 TRMT9B TRPA1 TRPC5 TRPC5OS TRPM2 TRPM3 TRPS1 TSEN15 TSEN2 TSHZ2 TSKU TSLIG3B TSPAN12 TSPAN14 TSPAN15 TSPAN5 TSPO2 TSPYL5 TSSK1B TTBK2 TTC1 TTC14 TTC33 TTC39C TTLL11 TTLL4 TTPAL TUSC3 TWIST1 TWIST2 TWSG1 TXLNB TXLNG TXNDC2 TXNDC8 TXNIP TYRP1 TYW1B UBA7 UBE2E2 UBE2E3 UBE2H UBE2L6 UBE2NL UBE2U UBE2W UBE3A UBR2 UGCG UGDH UGGT2 UGT1A6 UGT1A7 UGT2A1 UGT2B17 UGT2B4 UHRF2 ULK1 ULK4 UNC5B UNC5C UNC5D UNC80 UPF2 UROD USP10 USP17L15 USP17L22 USP43 USP7 UST UTP23 UTRN UVRAG VASH2 VCAM1 VCF1 VCL VCX2 VEGFA VEGFC VEZT VGLL3 VIT VOPP1 VRK2 VSNL1 VWA2 VWA3A VWA3B VWA5B1 VWA8 VWCE WASHC2C WDFY2 WDPCP WDR20 WDR26 WDR41 WDR75 WNT11 WNT16 WNT5A WRAP73 WSB1 WTAP WWC1 WWOX XKR4 XKR6 XKR8 XKRX XYLT1 YAE1 YAP1 YBX1 YES1 YTHDF3 YY1AP1 ZBBX ZBED2 ZBTB17 ZBTB2 ZBTB33 ZBTB35 ZBTB38 ZBTB44 ZBTB49 ZBTB7C ZBTB8B ZC2HC1B ZC3H12C ZC3H7A ZDHHC20 ZDHHC22 ZDHHC23 ZFP36L1 ZFX ZHX2 ZKSCAN5 ZMYM4 ZNF132 ZNF143 ZNF175 ZNF184 ZNF200 ZNF212 ZNF214 ZNF250 ZNF254 ZNF318 ZNF322 ZNF346 ZNF354A ZNF410 ZNF431 ZNF438 ZNF475 ZNF512 ZNF518A ZNF519 ZNF608 ZNF644 ZNF648 ZNF654 ZNF658 ZNF675 ZNF7 ZNF704 ZNF706 ZNF716 ZNF92 ZNRF1 ZP4 ZPLD1 ZRANB1 ZSWIM6
